Paper: PMC10651991
Source: Rummagene, which extracts columns of genes from supplementary tables. Genes are given as human symbols even where the study used another organism, and not in the table's order.

Column: CNS-29-3995-s004.docx-0-Genes
Caption: and extension at 60°C for 60 s. The primers used in this study (Data **S3**)  Data S3  Click here for additional data file
Genes (6): CXCL10, CXCR3, GAPDH, IL10, IL18, IL6
